Paper: PMC8015649
Source: Rummagene, which extracts columns of genes from supplementary tables. Genes are given as human symbols even where the study used another organism, and not in the table's order.

Column: NIHMS1626170-supplement-1626170_SuppTables.xlsx-Suppl_Table_1-Table_1
Caption: green chemistry (ThermoFisher Scientific, 4367659). Primers were designed using Primer-BLAST53 and are listed in **Supplementary Table 1**
Genes (12): ACTA1, CD36, LDHA, ME1, ME2, ME3, MPC1, MPC2, NPPA, NPPB, RPL13A, SLC2A1
